Paper: PMC8946651
Gene lists read by software from the paper's tables and supplementary files (Rummagene). Names were converted to human gene symbols, whatever the organism studied; row order is not kept.

Column: cells-11-00936.nxml--AR_Interactor
Caption: described above. Representative examples of these, their cellular localization and functions are included in **Table 2**  Representative examples of AR interactors identified via 2 independent screening or characterization approaches. For each AR interactor, the table shows the first and the second method by which the protein was isolated, the reference for both papers reporting the interactor as associated with AR, the cellular localization of the interactor and its function. Y2H, yeast 2 hybrid; PLA, proximity-ligation assay; RIME, Rapid Immunoprecipitation Mass spectrometry of Endogenous proteins; AP-MS, affinity purification mass spectrometryTAF1NCOR1USP7SRC1RBM10SSBP2SMARCE1
Genes (6): RBM10, SMARCE1, USP7, TAF1, NCOR1, SSBP2
